Paper: PMC6156393
Gene lists read by software from the paper's tables and supplementary files (Rummagene). Names were converted to human gene symbols, whatever the organism studied; row order is not kept.

Column: JCMM-22-4818-s001.xls-Sheet1-Gene_1
Caption: For the three kinds of topological features, top 10 crucial nodes were selected (Table **S1**)  Click here for additional data file
Genes (7): ELK4, IPO7, NIPBL, OTUD4, JPH1, PHTF2, CELF1
